Gene lists read by software from the paper's tables and supplementary files (Rummagene). Names were converted to human gene symbols, whatever the organism studied; row order is not kept.

Genes (6): LCT IL10 CRP TNF IL6 FGF21
Column: 12931_2021_Article_1778.nxml--Variable
Caption: We initially analyzed variables associated with **2**  Cox proportional hazard analysis of baseline factors associated with mortalityHR (95%CI)SOFAFGF21IL-6TNF-aIL-10PCTCRPLAC

Paper: PMC8216835
